Paper: PMC7239885
Source: Rummagene, which extracts columns of genes from supplementary tables. Genes are given as human symbols even where the study used another organism, and not in the table's order.

Column: 41598_2020_Article_64452.nxml--Gene_Symbol
Caption: that 51 upregulated genes and 44 downregulated genes were robust (Supplementary Table S3, Table **2**)  Top five robust differentially expressed genesRobust UpregulatedSPARCBOCS100A6SMAD9CYLC1Robust DownregulatedWFDC1THYN1KALRNTNNI3KRIMS2
Genes (10): S100A6, TNNI3K, WFDC1, CYLC1, KALRN, THYN1, SMAD9, BOC, SPARC, RIMS2

Column: 41598_2020_64452_MOESM1_ESM.docx-2-Robust_Upregulated_Genes
Caption: eight downregulated genes common between all three studies that we discuss further (Supplementary Table **S1**)  Supplementary Information
Genes (48): TPST1, AQP1, DDR1, ACAP1, HSPB2, AHNAK, H1-2, HBEGF, MAB21L2, RAMP1, ERBIN, DTNA, AFF4, CMTM4, MDM2, KPNA4, KDM5B, SMAD9, CXCR4, SPAG1, IL10RA, GEM, MYO1F, SPARC, RGS1, PFKFB3, HERC5, SH3TC1, FBXO32, TEX2, SAMD4B, PTPN13, ANKRD26, S100A6, ERF, FOXO1, TMC7, SERPINA3, ADCK2, DOK1, CYLC1, PAX6, ELF1, COQ8A, GFAP, SLC19A1, WWOX, BOC

Column: 41598_2020_64452_MOESM1_ESM.docx-2-Robust_Downregulated_Genes
Caption: eight downregulated genes common between all three studies that we discuss further (Supplementary Table **S1**)  Supplementary Information
Genes (43): ARHGAP20, ATP6AP2, ZNF362, AKAP11, GNG3, NDUFB5, PJA1, TM2D3, MRPL15, ZNF134, FRG1, GRPEL1, THY1, SEPTIN5, THYN1, MAPRE3, NDUFA2, ADAMTS8, PDCD5, KALRN, SLC6A1, TNNI3K, RIMS2, PDHA1, TUBG2, UBE2M, COXFA4, RAP1GAP, ENO2, TPX2, WFDC1, BEX3, VPS13B, CSPG5, TMEM145, ANAPC13, AP2B1, DEPDC5, BRINP3, ERLEC1, HK1, CXCL14, ATP5MF

Column: 41598_2020_64452_MOESM1_ESM.docx-5-Gene
Caption: eight downregulated genes common between all three studies that we discuss further (Supplementary Table **S1**)  Supplementary Information
Genes (13): ADCY1, CALM2, PPP3CB, ADCY2, CALM3, SLC25A5, CALM1, CAMK4, PPP3CC, CAMK2A, CAMK2D, SLC25A6, PPP3CA

Column: 41598_2020_64452_MOESM1_ESM.docx-5-Gene_1
Caption: eight downregulated genes common between all three studies that we discuss further (Supplementary Table **S1**)  Supplementary Information
Genes (16): HTR2A, HTR2C, GNAS, ADRA1B, CACNA1B, CACNA1A, CACNA1I, GNAL, GNA14, PPID, GRM5, GNAQ, CHRM1, PTK2B, ADRB1, ADORA2B

Column: 41598_2020_64452_MOESM1_ESM.docx-5-Gene_2
Caption: eight downregulated genes common between all three studies that we discuss further (Supplementary Table **S1**)  Supplementary Information
Genes (14): PDE1A, VDAC3, ITPR1, ATP2A2, TRPC1, GRIN2D, VDAC1, ATP2B3, ATP2B1, ITPKA, PRKCB, ATP2B2, PLCB1, PDGFRA

Column: 41598_2020_64452_MOESM1_ESM.docx-6-Target_Gene
Caption: eight downregulated genes common between all three studies that we discuss further (Supplementary Table **S1**)  Supplementary Information
Genes (9): CAMK4, ADCY2, PPP3CA, CAMK2D, ATP2B1, PDGFRA, ATP2B3, PRKCB, CALM1

Column: 41598_2020_64452_MOESM1_ESM.docx-8-Target
Caption: eight downregulated genes common between all three studies that we discuss further (Supplementary Table **S1**)  Supplementary Information
Genes (6): ATP2B1, ACTB, CALM1, ADCY2, ATP2B3, CAMK2D
